Paper: PMC4298954
Gene lists read by software from the paper's tables and supplementary files (Rummagene). Names were converted to human gene symbols, whatever the organism studied; row order is not kept.

Column: 12864_2014_6772_MOESM2_ESM.xlsx-Table_S1-Unnamed_1
Caption: expression levels that were inversely correlated with the degree of DNA methylation (Additional file **2**)  Additional file 2: Table S1: List of 750 probes corresponding to 578 unique NSCLC SRAMs using FDR cutoff of 0.005. (XLSX 65 KB)
Genes (577): ABCC2, ABHD12, ACAA2, ACOT4, ACP3, ACSM3, ADAM8, ADHFE1, ADIRF, ADPRH, AGR2, AIM2, AKR1B1, ALDH1A3, ALDH3A1, ALDOC, ALX1, ANXA8L1, APOBEC3G, ARAP3, ARHGAP4, ARHGDIB, ARL14, ARMC1, ARMCX2, ARRDC1, ARSD, ASH2L, ATP1A1, AXL, B3GNT3, BASP1, BATF, BATF2, BAZ1A, BCAT1, BHMT2, BMERB1, BMP4, C18orf21, C1QTNF6, C1S, C1orf116, C3orf52, CA12, CA9, CALHM2, CAMK2N1, CAPG, CARD10, CARD11, CAVIN2, CAVIN3, CBLC, CCDC106, CCDC120, CCDC127, CCDC9B, CCND2, CD164L2, CD302, CD40, CD74, CDC123, CDH1, CDH2, CDH3, CDKN2A, CDKN2B, CDS1, CDX2, CFAP300, CFB, CGNL1, CGREF1, CHST10, CHST3, CHST7, CIART, CIB2, CILK1, CITED4, CLDN3, CLDN4, CLIC3, CLMP, CNKSR1, CNN3, CNNM1, COG3, COL7A1, COL8A1, CORO7, CP, CRIM1, CSAG1, CSF1R, CSF2, CST3, CST6, CTF1, CTHRC1, CTSF, CTSS, CX3CL1, CXCL1, CXCL17, CXCL5, CXCL6, CYBA, CYBRD1, CYP24A1, CYP27A1, CYP2S1, CYP4F11, DAB2, DAPP1, DDR1, DDX43, DEF6, DEPP1, DHX58, DIRAS3, DLX5, DPP4, DPYSL4, DSC3, DSE, DUSP5, DYRK1B, DZIP1, ECHDC3, EDN2, EIF5A2, ELF3, ELMO3, ELOVL4, EMP3, ENG, ENO2, ENPP5, EPB41L3, EPCAM, EPHA1, EPHX3, EPHX4, EPSTI1, ERBB3, ESRP1, EVA1C, EVPL, F3, FAAH, FADS2, FAM221A, FAM50B, FAP, FBLN1, FBP1, FBXO17, FBXO2, FCGRT, FERMT1, FGF11, FKBP11, FLNC, FOXA2, FOXD1, FOXL2, FST, FUOM, FUT2, FUT3, FUZ, FXYD3, FZD9, GAL, GALNT5, GBX2, GCNT3, GDF15, GEM, GJA1, GJB7, GLB1L2, GLDC, GNA14, GNA15, GNB4, GNG11, GPC6, GPX1, GPX3, GPX7, GRB7, GSDME, GSPT2, GSTM2, GSTP1, GSTT1, GYG2, H2AC8, H2BC9, H3C4, H3C8, HBQ1, HCAR1, HENMT1, HHIPL2, HIVEP3, HKDC1, HLA-A, HLA-DMA, HNF1B, HOPX, HOXA11, HOXB2, HOXB4, HOXB7, HOXB9, HOXC10, HOXC11, HOXC6, HOXD8, HPD, HPDL, HSPB6, HSPB8, ICAM1, IFI27, IFITM1, IFITM3, IGFBP2, IGSF9, IKBKE, IL15RA, IL1B, IL20RA, IL20RB, IL32, IL6, ILDR1, IMPA1, INA, INPP1, INSL4, IRAK3, IRF6, IRX2, IRX4, ISL1, ISYNA1, ITGA4, IVD, JPH3, KAZALD1, KCNK5, KCNS3, KCTD14, KDF1, KIF1A, KLHL4, KLHL9, KRT19, KRT7, KRT8, KRTCAP3, KYNU, LAD1, LAMA4, LAMB3, LAMC2, LCN2, LGALS1, LGALS3BP, LHX2, LMCD1, LPAR5, LRRC34, LRRC61, LRRN3, LRRN4, LRRN4CL, LXN, LY6K, LY96, LYL1, LYN, LYPD3, MAGEA2, MAGEA3, MAGEA6, MALL, MAML2, MAP7D2, MAPK13, MATN2, MB, ME3, MGMT, MISP, MKRN3, MLPH, MMP14, MMP2, MMP7, MOXD1, MPV17L, MSLN, MSN, MST1R, MSX1, MT1E, MTAP, MTHFS, MUC1, MX1, MXRA7, MYD88, MYEOV, NAGS, NAP1L5, NAPRT, NCS1, NDP, NECTIN4, NFE2L1, NHERF2, NIPAL1, NLRP2, NME5, NNMT, NNT, NPAS1, NPTX2, NRSN2, NSUN7, NTNG1, NUPR1, NXT1, OAS1, OAS2, OCIAD2, OLFM1, OVOL1, PARD6G, PARP3, PARVA, PCBP4, PCDHB5, PCDHB8, PDCD1LG2, PDE9A, PDK4, PDLIM4, PDZK1IP1, PFN2, PHLDA1, PITX1, PKP2, PLAAT4, PLAT, PLAU, PLEK2, PLEKHF1, PLEKHG6, PLEKHO1, PLEKHS1, PLTP, PLXNA3, PLXNB3, PMAIP1, PNMA8A, PNPLA2, PNPLA4, PODXL2, POLB, PON3, POPDC3, POU4F1, PPL, PRAME, PRKDC, PRKX, PROCR, PROM2, PRR15L, PRRG4, PRSS21, PRSS22, PRSS27, PRSS8, PSTPIP2, PTGES, PTGFRN, PTK6, PTK7, PTMS, PTPN6, PTPRH, QNG1, QPCT, QPRT, RAB25, RAB2A, RAB34, RAC2, RAMP1, RARB, RARRES1, RASD1, RB1CC1, RBBP8NL, RCN3, REEP1, RENBP, RGS10, RGS17, RIBC2, RIPK3, RNF39, RNLS, RPH3AL, RPL39L, RSPH9, RTKN, S100A14, S100A16, S100A3, S100A4, S100A6, S100P, SACK1A, SCG5, SCNN1A, SCRN1, SDCBP2, SEC14L4, SEC61G, SECISBP2, SELENBP1, SELENOP, SEMA4A, SERPINB1, SERPINB5, SERPINE1, SFRP1, SGPP2, SH3TC1, SHROOM2, SKAP1, SLC10A4, SLC16A4, SLC16A5, SLC2A10, SLC2A3, SLC30A3, SLC35D4, SLC35G2, SLC43A3, SLC44A4, SLC49A3, SLC52A3, SLC6A15, SLCO3A1, SLFN11, SLFN12, SLIT2, SLIT3, SMARCA1, SMO, SMPDL3B, SNCA, SNCG, SNRPN, SOX15, SOX7, SPANXC, SPARC, SPATC1L, SPINT1, SPINT2, SPP1, SRGN, SRPX2, SSBP1, ST14, ST6GALNAC1, STAP2, STARD3, STAT5A, STEAP4, STING1, STMN3, STRA6, SULT1A2, SV2A, SVOPL, SYDE1, SYK, SYTL1, TAPBPL, TC2N, TCIM, TES, TFF1, TGFBI, THNSL2, THY1, TIAM1, TINAGL1, TM4SF1, TM4SF18, TMC6, TMEM125, TMEM139, TMEM140, TMEM40, TMEM92, TMPRSS2, TMPRSS3, TMSB15A, TMT1B, TNFRSF14, TNFRSF18, TNFSF10, TNNC1, TOR4A, TPM2, TRIM15, TRIM2, TRIP6, TSPAN1, TSPAN15, TSPYL5, TTC23, TUBB2B, TWIST1, UBA7, UBE2Q2, UCHL1, UCN2, ULBP1, UNC13D, VAMP5, VAMP8, VCAN, VIM, VPS4B, WASF3, XAF1, YBX2, ZBED2, ZFP3, ZFP37, ZG16B, ZIC2, ZKSCAN1, ZMYND12, ZNF132, ZNF135, ZNF256, ZNF280B, ZNF285, ZNF415, ZNF502, ZNF513, ZNF532, ZNF549, ZNF569, ZNF597, ZNF606, ZNF667, ZNF671, ZNF750, ZSCAN18, ZSCAN31

Column: 12864_2014_6772_MOESM6_ESM.xlsx-Table_S3-Unnamed_1
Caption: 88 were methylated in M cells compared to E cells (Figure 4B, Additional file **6**)  Additional file 6: Table S3: List of 135 probes corresponding to 111 unique SRAMs that discriminate E and E cells. (XLSX 18 KB)
Genes (111): ACP3, AGR2, ARRDC1, AXL, B3GNT3, BCAT1, C1orf116, CBLC, CCDC120, CD164L2, CDH1, CDH3, CHST7, CLDN4, CNKSR1, CRIM1, CST6, CYBRD1, DAPP1, DDR1, DEF6, EIF5A2, ELF3, ELMO3, EMP3, EPCAM, EPHA1, ESRP1, EVPL, FBXO17, FERMT1, FUT2, FUT3, FXYD3, GCNT3, GNB4, GRB7, IGSF9, ILDR1, IRF6, KDF1, KRT19, KRT7, KRT8, KRTCAP3, LAD1, LAMA4, LAMB3, LAMC2, LGALS1, LRRC61, LXN, MAPK13, MB, MISP, MSN, MST1R, MUC1, NECTIN4, OVOL1, PCBP4, PLEKHG6, POPDC3, PPL, PROCR, PROM2, PRR15L, PRRG4, PRSS22, PRSS27, PRSS8, PTGES, PTPN6, RAB25, RBBP8NL, RTKN, S100A14, S100A16, S100A3, S100P, SACK1A, SCNN1A, SDCBP2, SEMA4A, SERPINB5, SERPINE1, SLC2A3, SLC52A3, SPINT1, SPINT2, ST14, STAP2, STEAP4, SULT1A2, SVOPL, SYDE1, SYK, SYTL1, TINAGL1, TMC6, TMEM125, TNFRSF18, TPM2, TSPAN1, TSPAN15, TTC23, UNC13D, VAMP8, VCAN, VIM, ZNF750

Column: 12864_2014_6772_MOESM5_ESM.xlsx-Table_S2-Table_S2_Top_7_ranked_gene_lists_in_gene_set_enrichment_analysis_of_the_SRAM_list_of_genes
Caption: cancer, and genes differentially regulated in luminal vs. basal/mesenchymal breast cancer cells (Additional file **5**)  Additional file 5: Table S2: Top 7 ranked gene lists in gene set enrichment analysis of the SRAM list of genes. (XLSX 15 KB)
Genes (84): ADAMTS1, AKR1C3, ARHGDIB, AXL, CAPG, CDH1, CLDN4, COL4A1, COL6A2, CST6, CTSH, CXCL1, DCBLD2, DYNLT3, EFNB2, EHF, EPCAM, EPS8, ESRP1, FABP5, FGF2, FKBP11, FXYD3, GALNT14, GATA3, GJA1, GJB3, GLIPR1, GNG11, GPR87, GRAMD2B, GSTM3, IGFBP6, JUP, KCNK1, KRT17, KRT19, KRT7, KYNU, LAD1, LAMA3, LIMCH1, LPAR1, MAGEA3, MAGEA6, MAPK13, MSN, MT1E, MT1F, MT1G, NEDD9, NMU, NNMT, PKP3, PLAC8, PLIN2, PPL, PTGER4, PTGS2, RAB25, RAC2, RGS20, S100A14, S100A2, S100A4, S100A6, S100P, SCNN1A, SERPINB5, SERPINE1, SFN, SLPI, SOX9, SPINT1, SRGN, TGFBI, TGM2, TM4SF1, TPM2, TSPAN13, TXNIP, VCAN, VIM, WNT5A

Column: 12864_2014_6772_MOESM5_ESM.xlsx-Table_S2-Unnamed_1
Genes (68): ACP3, ALDH1A3, ANXA9, ARHGDIB, B3GNT3, CDH1, CGN, CLDN4, CNKSR1, CST6, DAPP1, DDR1, EHF, ELF3, ELMO3, ENPP5, EPHA1, ERBB3, EXPH5, FGFBP1, FOXA1, FXYD3, GCA, GPR87, GUK1, HS3ST1, IRF6, KRT19, LAD1, LAMC2, MAPK13, MARVELD3, MST1R, MYO6, NECTIN4, OVOL1, OVOL2, PIK3IP1, PPL, PRSS22, PRSS8, RAB25, RAB38, RBM47, RNF141, S100A14, S100A16, SCAMP2, SCEL, SERPINB5, SH3BGRL2, SLC1A1, SLC44A3, SMAGP, SMPDL3B, SPINK2, SPINT1, SRPX2, STAP2, SYTL1, TC2N, TMC4, TMEM125, TMEM40, TSPAN1, UNC13D, VAMP8, ZNF649

Column: 12864_2014_6772_MOESM5_ESM.xlsx-Table_S2-Unnamed_2
Genes (18): ALDOC, ATP6AP2, CD82, CHMP2B, CLDN3, CMAS, DAP, DSG2, EHF, FXYD3, GOLPH3, IRF6, LCN2, LITAF, RETREG1, SERP1, SOX4, SPINT1

Column: 12864_2014_6772_MOESM5_ESM.xlsx-Table_S2-Unnamed_3
Genes (144): ADAM8, ADGRA3, ALDH1A3, ANXA3, ARHGDIB, ATP2B4, B3GNT3, BDKRB2, C3, CA12, CA9, CADM1, CAMK2B, CAMK2N1, CBLC, CD82, CDH1, CLDN4, CLIP4, CNTN1, COL17A1, CORO1A, CRCT1, CREG1, CST6, CSTA, CTSH, CXCL1, CYP4F11, DAPP1, DDR1, DHRS1, DSC2, DSC3, DSG2, EHF, ELMO3, EPCAM, EPHA1, ERBB3, EREG, ESRP1, EXPH5, F3, FERMT1, FGFBP1, FXYD3, FZD3, FZD5, G0S2, GALNT14, GJB3, GNA15, GPR87, GPRC5A, HDAC9, HS3ST1, ICAM1, IRF6, IRX4, ISG20, ITGA2, JUP, KCNG1, KCNK1, KIAA0040, KRT17, KRT8, LAD1, LAMA3, LAMB3, LAMC2, LCN2, LY75, LYN, LYPD3, MALL, MAPK13, MBP, MCOLN3, MMP1, MST1R, NFE2L3, NMU, NRCAM, NSG1, OVOL2, PELI1, PKP3, PLAU, POPDC3, PPL, PRKCH, PRKCZ, PRRG4, PRSS8, PSTPIP2, PTGS2, PTPRE, QPCT, RAB25, RAB38, RBM47, S100A14, S100A2, S100P, SCEL, SCNN1A, SEMA3A, SEMA3C, SERPINA1, SERPINB1, SFN, SH2D3A, SLC12A8, SLC1A3, SLC20A2, SLC2A3, SLC35G2, SLC6A15, SLC6A8, SLPI, SMPDL3B, SNCA, SNX10, SOX15, SOX9, SPAG1, SPINT1, SPINT2, ST6GALNAC2, STAP2, SYK, TFCP2L1, THBD, TINAGL1, TMEM40, TNFSF10, TREM2, TSPAN1, TSPAN13, XDH, ZBED2, ZHX2

Column: 12864_2014_6772_MOESM5_ESM.xlsx-Table_S2-Unnamed_4
Genes (30): ALDH1A3, BCHE, BMP4, COL1A2, CX3CL1, EFNB2, EVI2B, GPRC5A, HS3ST1, IFI44L, IFIT3, IGFBP6, ISG20, LIPG, MAGEA3, MAGEA6, MALL, MAPRE2, NDP, NMU, OAS1, OAS2, PLAAT4, PRR16, PTGER4, SEMA3A, SLIT2, SPOCK1, TMEM70, ZC3HAV1

Column: 12864_2014_6772_MOESM5_ESM.xlsx-Table_S2-Unnamed_5
Genes (74): AKR1B10, BBOX1, BCL11A, BMP7, CA12, CDH1, CLIC3, COL17A1, COL4A6, COL7A1, CST6, CSTA, DSC2, DSC3, ECHDC2, EHF, ELMO3, EPHB6, EPHX3, EVPL, EXPH5, FERMT1, FGFBP1, FXYD3, FZD10, GATA3, GJA1, GNA15, GPR87, GSTT1, HOPX, IRF6, IRX4, JUP, KRT17, KRT19, KRT23, LAD1, LAMA3, LAMB3, LAMC2, LYPD3, MAPK13, MCOLN3, MID2, MST1R, MYO6, NAP1L2, NEBL, NET1, NFIB, NMU, NRCAM, PKP3, PPL, PRSS8, QPCT, RAB25, S100A14, S100P, SCEL, SCNN1A, SERPINB5, SFN, SLPI, SOX15, SPINT2, STAP2, THBD, TM4SF1, TXNIP, WNT5A, ZBED2, ZNF750

Column: 12864_2014_6772_MOESM5_ESM.xlsx-Table_S2-Unnamed_6
Genes (43): AKR1B10, ATP1A1, CBLC, CDH1, EHF, ELF3, ELMO3, EPHA1, ESRP1, FGFBP1, FOSB, FXYD3, GJB3, IRF6, KIAA0040, LAD1, LCN2, LITAF, OVOL1, OVOL2, PKP3, PPL, PRRG4, PRSS8, PTPN6, RAB25, RBL2, RNF39, RNF43, RTKN, S100A14, S100P, SCNN1A, SERPINB5, SH2D3A, SKIC8, SLPI, SPINT1, SPINT2, STEAP4, SYTL1, TCN2, TMEM87A
